Paper: PMC10320970
Source: Rummagene, which extracts columns of genes from supplementary tables. Genes are given as human symbols even where the study used another organism, and not in the table's order.

Column: 12884_2023_5821_MOESM2_ESM.xls-TableS1_Obtainment_of_NRGs-Table_S1_Results_of_NRGs_screening
Caption: After combined deduplication, 623 NRGs were obtained, and the details are shown in Table S**1**  Additional file 2: Table S1. Results of NRGs screening
Genes (623): ACHE ACTB ACTC1 ACVR1B ADAMTSL4 ADAR ADRM1 AFG3L2 AFP AGFG1 AGO2 AHR AHSG AIFM1 AIFM2 AIM2 AKAP8L AKNA ALYREF AMBRA1 ANGPT2 ANXA1 AP2B1 AP2S1 APC APOOL AREL1 ARHGEF2 ASIC1 ATAD3A ATF4 ATG5 ATP2A1 ATP5F1C ATXN2L AURKA AURKC AVEN AXL BAG2 BANF1 BAP1 BAX BBC3 BCL2 BCL2L1 BCLAF1 BDNF BECN1 BID BIRC2 BIRC3 BMI1 BNIP3 BRAF BRD4 BUB1B C20orf204 C5 C6 C7 C9 CAD CADM1 CALM1 CALM2 CALM3 CALML5 CALU CAPN7 CAPZA1 CARD6 CASP1 CASP10 CASP2 CASP6 CASP8 CBL CCL2 CCNT1 CCT3 CCT5 CCT6A CCT8 CD274 CD40LG CD74 CDC37 CDC42BPG CDC7 CDK9 CDKN2A CEP170 CEP44 CERK CFLAR CHL1 CHMP1A CHMP4B CHTOP CHUK CLEC7A CLINT1 CLTC CNBP COPA COPB2 COPS2 COXFA4 CPSF2 CPSF3 CPSF6 CRTAM CTAG2 CTSB CTSD CTSH CTSL CTSS CUL4A CXCL1 CXCL5 CYLD CYP3A4 DAPK1 DCD DDX17 DDX3X DDX5 DIABLO DIRAS3 DNAJA1 DNAJA2 DNM1L DPEP1 DRD2 DSTYK DYNLL1 EEF1A1 EEF2 EGFR EGR1 EIF2A EIF2AK3 EIF4B EIF4EBP1 ELAVL1 ELP1 EMD EPAS1 ERH ESR2 ESYT2 EZH2 FADD FAF2 FAP FAS FASLG FASN FIP1L1 FKBP1A FLII FLNC FLOT1 FLOT2 FLT3 FMR1 FNDC4 FNDC5 FPR1 FUS G3BP2 G6PD GBE1 GCC2 GJA1 GJB1 GLTP GNLY GOLGA3 GOSR1 GPX4 GSDMD GSDME GSK3A GSK3B GSN GTF3C3 H1-10 H1-2 H1-5 H2AC12 H2BC12 HELQ HEMGN HGF HIF1A HMGB1 HMOX1 HNRNPA1 HNRNPA2B1 HNRNPF HNRNPH1 HNRNPH3 HNRNPL HNRNPM HNRNPU HOOK1 HPRT1 HPSE HRNR HSP90AA1 HSP90AB1 HSPA1A HSPA1B HSPA4 HSPA5 HSPA8 HSPA9 HSPBAP1 HSPD1 HTRA2 ID1 IDH1 IDH2 IDO1 IFNB1 IFNG IGF2BP1 IGF2BP3 IKBKB IKBKE IKBKG IL1A IL24 IL37 IL4 IPMK IQSEC1 IRAK1 IRF3 ITPK1 IVNS1ABP JAK1 KCTD5 KHDRBS1 KIAA1191 KIF11 KL KLF6 KLHDC10 KRT1 KRT10 KRT14 KRT16 KRT18 KRT19 KRT2 KRT5 KRT6A KRT7 KRT8 KRT86 KRT9 LACTB LAMP2 LARP1 LEF1 LGALS1 LGALS3 LIMCH1 LITAF LRP1 LRRC59 LRRFIP2 LTBP1 LZTS3 MAIP1 MAP1B MAP1LC3A MAP3K7 MAPK1 MAPK14 MAPK3 MAPK8 MAPKAPK2 MEFV MERTK METTL3 MGA MIB2 MIF MKRN1 MLF2 MLKL MMP13 MPP1 MPRIP MRPS12 MTOR MTX1 MTX2 MVP MYC MYCBP MYH14 MYH9 MYL12A MYL6 MYL6B MYO1B MYO1C MYO1D MYO5A MYO6 NAT2 NFAT5 NFE2L2 NFKB1 NFKBIA NFS1 NGFR NLRP3 NME8 NOD2 NOX4 NPM1 NQO1 NRIP1 NSUN2 NUCLEOLIN NUDT21 NUP214 OBI1 OGT OPTN OTUD4 OTULIN PABPC1 PABPN1 PADI4 PAK1 PALMD PANX1 PARK7 PARP1 PAWR PCBP1 PCM1 PDCD6IP PDIA4 PDIA6 PDLIM7 PELI1 PFKL PGAM5 PGLYRP1 PIKFYVE PINK1 PITPNA PKM PKP2 PKP3 PLEC PLEKHA5 PLK1 PNKD PNN POF1B PPM1B PPP1CB PPP1R12C PPP1R3G PRDX1 PREB PRKAA1 PRKAA2 PRKN PRPF40A PRPF8 PRPS1 PRSS1 PSMA3 PSMC4 PTEN PTGES3 PTPN6 PYCARD PYGM RAI14 RALBP1 RANBP2 RARG RB1 RBCK1 RBM14 RBM14-RBM4 RBM25 RBMX RCC2 RCN1 RELA RFWD3 RHOXF2 RIGI RIOK1 RIPK1 RIPK2 RIPK3 RNF31 RNGTT RPL10A RPL11 RPL12 RPL13 RPL13A RPL15 RPL17 RPL22 RPL23 RPL23A RPL26 RPL27 RPL28 RPL29 RPL3 RPL34 RPL35 RPL38 RPL39 RPL4 RPL5 RPL6 RPL7 RPL7A RPL9 RPLP1 RPLP2 RPS10 RPS12 RPS13 RPS14 RPS16 RPS17 RPS18 RPS19 RPS20 RPS23 RPS24 RPS25 RPS26 RPS27 RPS27L RPS29 RPS3 RPS4X RPS6 RPS8 S100A10 S100A4 S100A6 SACK1D SCYL2 SEC16A SERBP1 SERTAD1 SF1 SFPQ SFTPA1 SGK1 SHARPIN SIRT2 SIRT3 SIRT5 SIRT6 SKP2 SLC16A1 SLC25A1 SLC25A10 SLC25A13 SLC25A37 SLC25A5 SLC25A6 SLC30A9 SLC39A7 SMN1 SMN2 SNCA SNRPE SNRPF SOAT1 SOX17 SP1 SP6 SPATA2 SQSTM1 SRC SRP14 SRRM2 SRSF1 SRSF10 SRSF3 SRSF4 SRSF6 SRSF7 SRSF9 SSBP1 STAT3 STING1 STK38 STUB1 SVIL SYNCRIP TAB1 TAB2 TAB3 TANC2 TANK TARDBP TBK1 TCOF1 TCP1 TET2 TGFBR1 THRAP3 TICAM1 TIMM50 TLE6 TLR3 TLR4 TMEM263 TMEM44 TMOD3 TNF TNFAIP3 TNFRSF10A TNFRSF10B TNFRSF1A TNFRSF1B TNFRSF21 TNFRSF25 TNFRSF8 TNFSF10 TNFSF12 TNIP1 TNIP2 TNIP3 TNNT2 TNRC6B TP53 TP53I3 TP63 TPM1 TPM2 TPM3 TPM4 TRA2A TRA2B TRADD TRAF2 TRAF3 TRAF5 TRAF6 TRAFD1 TRIM24 TRIM28 TRIP6 TRPC6 TRPM7 TSC2 TUBA1B TUBA1C TUBA4A TUBB4A TUBB4B TUBB6 TUFM TWF1 TXN TXNIP TYRO3 UBAP2 UBC UBE2D3 UBE2L3 UBL4A UBR2 UCHL1 UGDH UHRF1 ULK1 USP22 UTP11 UVRAG VBP1 VCP VDAC2 VIL1 VIM WDR77 WRNIP1 XBP1 XIAP XRCC1 XRCC5 XRCC6 XRN2 YBX1 YTHDC1 YWHAE YWHAG ZAN ZBP1 ZC3HAV1 ZFP36 ZKSCAN4 ZNF146 ZNF217 ZNF24 ZNF391 ZNF7 ZSCAN20
